Source: Rummagene, which extracts columns of genes from supplementary tables. Genes are given as human symbols even where the study used another organism, and not in the table's order.

Genes (10): CD44, CDKN1A, LOX, SOCS1, MAP1LC3A, STEAP3, GDF15, HSPB1, CP, CAPG
Column: Table1.XLSX-Sheet1-Primer
Caption: Click here for additional data file

Genes (270): SP1, PSAT1, BAP1, EIF2AK4, SELENOS, ACSF2, SOCS1, GABARAPL1, EGLN2, SLC2A6, ANGPTL7, PML, NCOA4, FLT3, ACSL3, SLC7A11, PRNP, SLC3A2, CYBB, CEBPG, GOT1, GPX4, TF, AIFM2, LONP1, GPX2, MAP1LC3C, HMGB1, RPL8, NRAS, CISD1, BRD4, SQSTM1, CDKN1A, ZFP69B, CAV1, VEGFA, HMOX1, ALOX15, STEAP3, ACACA, DRD5, PRKAA2, SLC1A5, MIOX, SLC40A1, ACSL5, ACVR1B, HSF1, NOX5, PRDX1, CS, CXCL2, MAP3K5, NFE2L2, NGB, BMAL1, AKR1C3, SLC11A2, IL33, AGPAT3, DUSP1, NOS2, NOX3, MDM2, MT3, EGFR, CDKN2A, TFR2, ANO6, HRAS, OXSR1, RRM2, KLHL24, CISD2, HMGCR, LAMP2, NFS1, JUN, FADS2, IFNG, HSBP1, CARS1, GCH1, CHMP6, PTGS2, SLC2A14, GABARAPL2, ENPP2, ACSL4, LPIN1, SLC2A12, UBC, SLC2A3, AKR1C2, CHAC1, EMC2, DRD4, TUBE1, ATG5, SCD, NOX1, CD44, ATP5MC3, PGD, PRDX6, HBA1, MT1G, TSC22D3, EPAS1, NF2, NOX4, ATG16L1, ATP6V1G2, ASNS, ACO1, SLC2A1, PHKG2, DUOX2, HSPA5, MAPK3, SLC7A5, MYC, XBP1, ATM, MAPK9, SQLE, CP, YWHAE, FTL, IREB2, ACSL6, TXNRD1, ULK2, ABCC1, TP53, MAP1LC3A, ATF3, CRYAB, ATG3, SAT2, SRC, SIRT1, GLS2, SLC38A1, TLR4, CA9, PANX1, ALOX12, DNAJB6, WIPI2, NQO1, PCK2, TP63, VLDLR, ULK1, SESN2, STAT3, TFAP2C, LPCAT3, ZEB1, PRKAA1, TMBIM4, PROM2, TNFAIP3, HERPUD1, ACSL1, CAPG, TXNIP, MAP1LC3B, GDF15, PLIN2, MIF, RGS4, SCP2, NNMT, G3BP1, GCLM, MAFG, SLC39A14, RB1, MAPK14, LOX, ALB, ELAVL1, MYB, EIF2S1, BNIP3, CBS, FANCD2, SLC2A8, ISCU, DPP4, ATG4D, TFRC, MAPK1, KEAP1, FTH1, CDO1, ATG13, DUOX1, HIF1A, SETD1B, JDP2, AKR1C1, ALOX5, PCBP1, CHMP5, FTMT, PCBP2, ATG7, EGLN1, HSD17B11, BECN1, GCLC, AURKA, ALOX15B, HNF4A, HIC1, SRXN1, FBXW7, HILPDA, MTOR, GABPB1, MAPK8, TGFBR1, ALOXE3, SLC39A8, FH, IL6, ZFP36, OTUB1, BID, GSS, IDH1, HELLS, VDAC3, SNX4, LURAP1L, HAMP, RELA, WIPI1, HSPB1, TRIB3, ATF4, DDIT3, ITGA6, DDIT4, GPT2, G6PD, YY1AP1, SAT1, ZNF419, RIPK1, NCF2, SLC1A4, BACH1, HAVCR1, MTDH, VDAC2, PIK3CA, CFTR, STMN1, MUC1, FDFT1, ALOX12B, KRAS, PEBP1, ARRDC3, PLIN4
Column: Table2.XLS-Supplementary_Table1-Table_S1_The_list_of_ferrotosis-related_genes
Caption: Click here for additional data file

Paper: PMC9095828
